Gene lists read by software from the paper's tables and supplementary files (Rummagene). Names were converted to human gene symbols, whatever the organism studied; row order is not kept.

Genes (10): AK2 ATM COL1A1 ECHS1 ICAM1 ITGB2 MET PLG PRKCA S100A9
Column: js9-110-7434.nxml-Table_1-Gene_symbol

Paper: PMC11634153
